Paper: PMC4731966 (part 1 of 2)
Gene lists read by software from the paper's tables and supplementary files (Rummagene). Names were converted to human gene symbols, whatever the organism studied; row order is not kept.

Column: 13195_2015_Article_167.nxml--KEGG_gene_symbol
Caption: We used the KEGG [5**3**]  Look-up of Alzheimer’s disease associated genes from KEGG pathways and their expression in hippocampus from Alzheimer’s patients (GSE48350 dataset) and rat CGC glutamate + candesartan treatmentGRIN1PPP3CBcdk5Cdk5r1ppp3caATP2A2PLCB1MAPK1uqcrfs1NOS1SncaGSK3BAtp5a1maptNdufv1CACNA1CCOX4I1GNAQAPBB1BIDSDHANae1BadBACE1eif2ak3ERN1Casp9psenenMMEIDEFaddNCSTNaph1aAPH1BCASP12HSD17B10plcb3Casp3lrp1Apaf1Psen1ATF6BCAPN1Adam17APOERYR3CASP8ITPR1casp7CALM2calml4LplTNFRSF1AAppGapdhMapk3
Genes (30): ADAM17 APAF1 APOE APP ATF6 BACE1 BAD BID CALM3 CASP12 CASP3 CASP7 CASP8 CASP9 CDK5 EIF2AK3 FADD GAPDH GSK3B HSD17B10 HSPG2 IDE LPL MAPK1 MAPK3 MAPT NCSTN PSENEN RYR1 SNCA

Column: 13195_2015_Article_167.nxml--Gene_symbol
Genes (29): APBB1 APH1B APOE ATF6B ATP2A2 BACE1 BID CACNA1C CALM2 CAPN1 CASP12 CASP8 COX4I1 ERN1 GNAQ GRIN1 GSK3B HSD17B10 IDE ITPR1 MAPK1 MME NCSTN NOS1 PLCB1 PPP3CB RYR3 SDHA TNFRSF1A

Column: 13195_2015_167_MOESM7_ESM.xlsx-Glutamate_vs_GlutamateCandy_IPA-Additional_Table_4_xls
Genes (2011): A2M ABCA1 ABCB4 ABCC1 ABCC8 ABCG1 ABL1 ABLIM1 ABLIM2 ABLIM3 ABRA ACE2 ACKR1 ACKR2 ACKR3 ACOX1 ACP3 ACSL4 ACSL5 ACTL6A ACVR1 ACVR1B ACVR1C ACVR2B ACVRL1 ADA ADAM10 ADAM12 ADAM15 ADAM17 ADAM8 ADAMTS12 ADAMTS9 ADAMTSL4 ADCY2 ADCYAP1 ADGRG1 ADIPOQ ADIPOR1 ADM ADORA2A ADORA2B ADRA1A ADRA1B ADRA1D ADRB2 ADRB3 AFAP1L2 AFF1 AFP AGER AGT AGTR1 AHR AIF1 AIM2 AIMP1 AIRE AKIRIN2 AKR1B1 AKT1 AKT2 AKT3 ALB ALDH1A2 ALOX12 ALOX15 ALOX5 ALPL AMBP AMH AMOT ANG ANGPT1 ANGPT2 ANKH ANKRD17 ANKRD42 ANPEP ANXA1 ANXA2 ANXA5 AP1M1 AP2A2 AP2M1 APBB1 APC APCS APEX1 APOA1 APOC3 APOE APP AQP11 AQP4 AR ARAF AREG ARF1 ARF6 ARG1 ARHGAP21 ARHGDIB ARHGDIG ARHGEF2 ARID5A ARID5B ARNT2 ARRB1 ARRB2 ASAH1 ASCL2 ASGR1 ASH1L ATAD2 ATE1 ATF1 ATF2 ATF3 ATF4 ATG16L1 ATG7 ATIC ATM ATP6AP2 ATP8A2 ATXN3 AURKA AVP AXL AZGP1 AZU1 B2M B3GNT2 B4GALT1 BACH1 BAG1 BAG4 BAG6 BAK1 BANP BAX BCAR1 BCL10 BCL2 BCL2L1 BCL2L11 BCL2L12 BCL3 BCL6 BDKRB1 BDKRB2 BDNF BECN1 BGN BHLHA15 BID BIRC2 BIRC3 BIRC5 BLM BMP15 BMP2 BMP4 BMP6 BMP7 BMPER BMPR1B BMPR2 BNIP3L BPI BPIFA1 BRAF BRCA1 BRCA2 BRD2 BRD4 BRIP1 BRMS1 BSCL2 BSG BTBD7 BTC BTG2 BTK BTNL2 BTRC BUB3 C1QA C1QBP C1QTNF12 C3 C3AR1 C5 C5AR1 C5AR2 C6 C7 C9 CABIN1 CACNA1A CACNA1C CALCA CALCOCO1 CALR CAMK2N2 CAMP CAPN1 CAPNS1 CARD11 CARD8 CARD9 CARM1 CASP1 CASP10 CASP4 CASP8 CAT CAV1 CBFB CBL CBR1 CBX7 CC2D1A CCK CCKAR CCL1 CCL11 CCL15 CCL18 CCL19 CCL2 CCL20 CCL21 CCL22 CCL3 CCL3L3 CCL5 CCL7 CCN1 CCN2 CCN5 CCNC CCND1 CCNDBP1 CCNI CCNT1 CCR1 CCR2 CCR5 CCR6 CCT5 CD14 CD151 CD163 CD180 CD2 CD200 CD209 CD24 CD244 CD28 CD300LD CD300LF CD38 CD3E CD4 CD40 CD40LG CD44 CD47 CD5 CD5L CD69 CD80 CD81 CD82 CD83 CD86 CD8B CD99 CDC73 CDH1 CDH13 CDH2 CDH4 CDH5 CDK20 CDK4 CDK5 CDK9 CDKN1A CDKN1B CDKN2A CDKN2B CDO1 CDT1 CDX1 CEACAM5 CEBPA CEBPB CEBPD CEBPE CELA1 CETP CFB CFD CFTR CGA CGGBP1 CHEK2 CHI3L1 CHRM1 CHRM2 CHRM3 CHRM4 CHRNA7 CHUK CIDEC CIITA CINP CIP2A CISH CKAP5 CLCA2 CLCN3 CLDN2 CLDN4 CLDN7 CLEC11A CLEC4M CLEC6A CLEC7A CLIC4 CLOCK CLTC CLU CNOT7 CNR1 CNR2 CNTF CNTFR COCH COL17A1 COL18A1 COL1A1 COL1A2 COL4A3 COL9A1 COLEC12 COPS8 CORT COX6A2 CP CR1L CREB1 CREB3 CREBBP CREM CRH CRHR2 CRKL CRP CRY1 CRY2 CRYAB CSF1 CSF1R CSF2 CSF2RA CSF2RB CSF3 CSF3R CSK CSNK1E CSNK2A1 CTBP1 CTF1 CTH CTLA4 CTNNAL1 CTNNB1 CTNNBIP1 CTSB CTSC CTSE CTSK CTSS CTSZ CUL4A CUX1 CX3CL1 CX3CR1 CXCL1 CXCL10 CXCL11 CXCL12 CXCL2 CXCL3 CXCL5 CXCL6 CXCL8 CXCR2 CXCR3 CXCR4 CXXC1 CYBA CYBB CYLD CYP19A1 CYP1A1 CYP1A2 CYP1B1 CYP27B1 CYP2C9 CYP2E1 CYP2J2 CYP3A4 CYP4A11 CYSLTR2 CYTL1 DAB2 DAB2IP DACH1 DAXX DCAF1 DCN DDB1 DDB2 DDIT3 DDOST DDR1 DDT DDX17 DDX3X DDX4 DDX5 DEF6 DEK DEPTOR DERL1 DES DHCR7 DHX8 DHX9 DIABLO DICER1 DIRAS3 DKK1 DKK2 DLC1 DLX3 DNAH8 DNAJB4 DNASE1L3 DNASE2 DNM2 DNTTIP1 DOCK8 DOT1L DPH1 DPP4 DRD1 DRD2 DTX1 DUSP1 DUSP14 DYNLRB1 DYRK1A DYRK1B DYSF E2F1 E2F2 E2F3 E2F5 EBF4 EBI3 ECE1 ECSIT ECT2 EDN1 EDN2 EDN3 EDNRA EEF1A2 EFEMP2 EGF EGFL7 EGFR EGLN1 EGLN3 EGR1 EGR2 EHF EID2 EIF2AK1 EIF2AK2 EIF2AK3 EIF2AK4 EIF2B1 EIF3I EIF4E EIF4H ELAC2 ELANE ELAVL1 ELF3 ELF4 ELK1 ELK3 ELK4 ELL ELN ELOA EMD EMP2 ENG ENPP2 ENTPD1 EP300 EPAS1 EPCAM EPHA2 EPHA4 EPHB1 EPHB6 EPHX2 EPO EPS15 ERBB2 ERBB3 ERBB4 ERBIN ERC1 ERCC1 ERCC4 EREG ERG ERN1 ERVW-1 ESR1 ESR2 ETS1 ETS2 ETV4 ETV5 ETV6 ETV7 EXOC3L1 EYA4 EZH2 EZR F10 F12 F2 F2R F2RL1 F3 F5 F7 FABP4 FADD FAM3B FANCA FANCC FANCD2 FAS FASLG FASN FAT1 FBLN5 FBN1 FBXL17 FBXO25 FBXO31 FBXO32 FBXO4 FCER1A FCER1G FCGR1A FCGR2A FCGR2B FECH FERMT2 FERMT3 FES FGA FGB FGF1 FGF10 FGF13 FGF16 FGF19 FGF2 FGF21 FGF3 FGF7 FGFR1 FGFR2 FGFR3 FGFR4 FGG FH FHL2 FKBP1A FKBPL FLI1 FLNA FLT1 FLT3LG FN1 FOLR1 FOS FOSB FOSL1 FOSL2 FOXA1 FOXA2 FOXC2 FOXD1 FOXF1 FOXG1 FOXL2 FOXM1 FOXO1 FOXO3 FOXO4 FOXP1 FOXP3 FPR1 FPR2 FRMD6 FSCN1 FSHB FSHR FST FSTL1 FSTL3 FUS FXYD1 FYN FZD8 FZD9 G6PC3 GAB1 GAB2 GABBR1 GADD45A GADD45B GAL GALNT6 GALP GALR2 GAPDH GAS6 GAST GATA1 GATA2 GATA3 GATA4 GATA6 GBA1 GBP2 GCG GDF10 GDF15 GDF2 GDF9 GFI1 GFPT1 GFRA1 GFRA2 GH1 GHR GHRH GHRHR GHRL GHSR GIP GIPR GIT1 GJA1 GJC1 GLI1 GLI2 GLIS2 GLRX GNA12 GNA13 GNA14 GNA15 GNAI2 GNB1 GNB2 GNLY GNMT GNRH1 GPC1 GPC3 GPD1 GPER1 GPI GPNMB GPR132 GPR34 GPR4 GPS2 GPSM3 GPX1 GPX4 GRB10 GRIP1 GRN GSK3B GTF2B GTF2I GTPBP4 H2AZ1 HAMP HAO1 HAS1 HAS2 HAS3 HAVCR2 HBB HBEGF HBP1 HCAR2 HDAC1 HDAC10 HDAC2 HDAC3 HDAC4 HDAC6 HDAC7 HDC HDGF HDLBP HERC5 HES1 HES6 HEXIM1 HEY1 HGF HIC1 HIF1A HIF3A HJV HLA-B HLTF HLX HMGA1 HMGB1 HMOX1 HNF1A HNF4A HNRNPA2B1 HNRNPAB HNRNPK HNRNPL HNRNPU HOOK3 HOXA1 HOXA10 HOXA5 HOXA9 HOXB13 HOXB4 HOXB5 HOXB8 HOXC6 HOXC8 HOXC9 HOXD10 HOXD3 HPGD HPGDS HPSE HPX HRAS HRG HRH2 HSD11B1 HSF1 HSP90AA1 HSP90B1 HSPA9 HSPB1 HSPB2 HSPB3 HSPB8 HSPD1 HTATIP2 HTR3A HTR7 HTT IBSP ICAM1 ICMT ICOS ID1 ID3 IDH1 IDH2 IFI16 IFI30 IFIH1 IFIT1 IFIT2 IFNA10 IFNA14 IFNA16 IFNA17 IFNA2 IFNA21 IFNA5 IFNA6 IFNA7 IFNA8 IFNAR1 IFNAR2 IFNB1 IFNE IFNG IFNGR1 IFNK IFNL1 IFNL3 IFNLR1 IFNW1 IGF1 IGF1R IGF2 IGFALS IGFBP1 IGFBP2 IGFBP3 IGFBP5 IGFBP7 IGL IHH IKBKB IKBKE IKBKG IKZF1 IL10 IL10RA IL11 IL11RA IL12A IL12B IL13 IL13RA2 IL15 IL15RA IL16 IL17A IL17B IL17C IL17D IL17F IL17RA IL17RB IL18 IL18RAP IL19 IL1A IL1B IL1R1 IL1R2 IL1RN IL2 IL20RA IL21 IL22 IL23A IL24 IL25 IL26 IL27 IL27RA IL3 IL31 IL32 IL33 IL33R IL36A IL36B IL36R IL36RN IL37 IL4 IL5 IL6 IL6R IL6ST IL7 IL9 IL9R ILF3 ILK ILKAP ING1 ING2 ING3 ING4 ING5 INHA INHBA INHBB INHBE INPP5D INS INSIG1 INSR IPMK IRAK1 IRAK2 IRAK3 IRAK4 IRF1 IRF2 IRF3 IRF4 IRF5 IRF6 IRF7 IRF8 IRF9 IRS1 ISX ITGA1 ITGA2 ITGA3 ITGA4 ITGA5 ITGAL ITGAM ITGAV ITGAX ITGB1 ITGB2 ITGB3 ITGB4 ITGB6 ITGB8 ITK IVNS1ABP JADE1 JAG1 JAG2 JAK1 JAK2 JAK3 JUN JUNB JUND KAT2B KAT5 KCNJ12 KCNK2 KCNK9 KCNN4 KDM2B KDM3A KDM4A KDM4D KDM5A KDM5B KDM6B KDR KEAP1 KHDRBS2 KISS1 KIT KITLG KL KLF10 KLF16 KLF2 KLF4 KLF5 KLF6 KLF7 KLF8 KLHL2 KLK4 KLK5 KLRB1 KLRC2 KMT2A KNG1 KRAS KRT1 KRT17 KRT5 L1CAM L3MBTL1 LAMA1 LAMA2 LAMA3 LAMA5 LAMC2 LAT LAT2 LBP LCK LCN2 LCOR LDLR LECT2 LEF1 LEFTY2 LEP LEPR LEPROT LEPROTL1 LGALS1 LGALS3 LGALS3BP LGALS4 LGALS8 LGALS9 LGR4 LHCGR LIF LILRA2 LILRB1 LILRB3 LILRB4 LIN28A LIPE LIPG LITAF LMNA LMNB1 LMTK3 LOXL2 LPA LPAR1 LPAR2 LPAR5 LPIN1 LPIN2 LPL LPXN LRP1 LRPAP1 LRRC32 LRRC4C LTA LTB LTB4R LTBP1 LTBR LTF LUM LY6E LY86 LYL1 LYN LYZ MAFB MAGEA4 MAML1 MAP2K1 MAP2K2 MAP2K3 MAP2K4 MAP2K5 MAP2K6 MAP2K7 MAP3K1 MAP3K14 MAP3K3 MAP3K5 MAP3K7 MAP3K8 MAPK1 MAPK10 MAPK11 MAPK12 MAPK13 MAPK14 MAPK3 MAPK7 MAPK8 MAPK8IP1 MAPK9 MAPKAPK2 MAPKAPK3 MAPT MARCO MARK2 MAT1A MAT2A MAT2B MATK MAVS MAX MAZ MB MBD2 MBD5 MBP MC3R MC4R MCF2L MCRS1 MDK MDM2 MECOM MECP2 MED1 MED15 MED28 MED30 MEFV MEIS1 MEN1 MEOX2 MEP1A MERTK MET MEX3C MFGE8 MGLL MGP MIF MITF MMP1 MMP12 MMP13 MMP14 MMP2 MMP3 MMP7 MMP8 MMP9 MOG MOGAT1 MRC1 MRGPRX1 MRGPRX2 MRTFA MRTFB MSC MSLN MSR1 MSRA MST1 MSTN MTA1 MTCH2 MTF1 MTOR MTPN MTTP MUC1 MUC2 MUC4 MYADM MYB MYBL2 MYBPC1 MYBPC3 MYC MYCN MYD88 MYL2 MYOC MYOD1 N4BP1 N4BP2L2 NAB1 NAB2 NAGLU NAMPT NANOG NAP1L1 NBR1 NCF1 NCF2 NCF4 NCK1 NCOA1 NCOA2 NCOA3 NCOR1 NCOR2 NCR1 NCR2 NCR3 NDRG1 NDUFA13 NDUFS1 NEDD9 NEK6 NEK7 NELFA NELFB NELFE NEUROG1 NF2 NFATC1 NFATC2 NFATC3 NFE2L2 NFIA NFIC NFIL3 NFIX NFKB1 NFKB2 NFKBIA NFKBIB NFKBIE NFKBIZ NFYA NGF NHERF1 NHERF2 NHLH2 NKX2-1 NKX2-3 NKX3-1 NLRC3 NLRC4 NLRC5 NLRP10 NLRP12 NLRP2 NLRP3 NLRX1 NME1 NOC2L NOCT NOD1 NOD2 NODAL NOG NOP58 NOS2 NOS3 NOTCH1 NOTCH3 NOX4 NOX5 NOXO1 NPC1 NPC2 NPHS1 NPM1 NPPA NPPB NPR1 NPS NPY1R NPY2R NQO1 NQO2 NR0B2 NR1H2 NR1H3 NR1H4 NR1I2 NR1I3 NR2F1 NR2F6 NR3C1 NR3C2 NR4A1 NR4A2 NR5A2 NRAS NREP NRF1 NRG1 NRG2 NRIP1 NRTN NRXN1 NSA2 NSD3 NT5E NTN1 NTRK1 NUCB2 NUMB NUMBL NUP155 NUPR1 OCLN ODC1 OGA OLFM4 OLR1 ORM1 ORMDL3 OSCAR OSM OSMR OTX2 P2RX4 P2RX7 P2RY1 P2RY2 P2RY6 PADI4 PAF1 PAK1 PAK6 PAPOLA PAPPA PARG PARK7 PARP1 PAX3 PAX7 PBK PBX1 PBX2 PCBP4 PCDH11Y PCLAF PCSK1 PDCD4 PDE3A PDE3B PDE5A PDGFB PDGFC PDGFRA PDIA3 PDLIM2 PDPK1 PDX1 PDZK1 PDZK1IP1 PECAM1 PELI2 PES1 PEX2 PF4 PFN1 PGF PGK1 PGR PHGDH PHLPP1 PIAS1 PIAS2 PIAS4 PIGR PIK3CA PIK3CG PIK3R1 PIK3R2 PILRB PIM1 PIN1 PIP5K1B PITPNA PITX1 PKIA PLA2G10 PLA2G2A PLA2G2D PLA2G2F PLA2G4A PLAA PLAAT4 PLAC1 PLAGL1 PLAT PLAU PLAUR PLCE1 PLCG1 PLCG2 PLD2 PLEC PLG PLK2 PLK3 PLK4 PLP1 PLPP3 PLSCR1 PLTP PMAIP1 PMEPA1 PML PMM2 PMS2 PNN PNPLA8 PNPT1 POLDIP3 POMC PON1 PON3 POPDC2 POR POSTN POU2F1 PPARA PPARD PPARG PPARGC1A PPIF PPM1A PPP1R15A PPP2CA PPP3CA PPRC1 PRAME PRC1 PRCC PRDM1 PRDM16 PRDX2 PRDX4 PRDX6 PRELID1 PRF1 PRKAA1 PRKAA2 PRKAB1 PRKACA PRKAG3 PRKCA PRKCB PRKCD PRKCE PRKCH PRKCI PRKCQ PRKCZ PRKD1 PRKDC PRKG1 PRKN PRL PRMT2 PRNP PROC PROS1 PRPF4 PRSS2 PRSS8 PRTN3 PSAP PSEN1 PSEN2 PSG1 PSMB10 PSMB8 PSMB9 PSMC3 PSMC5 PSMD10 PSMD14 PTAFR PTCH1 PTEN PTGDR2 PTGER1 PTGER2 PTGER4 PTGES PTGFR PTGIR PTGS1 PTGS2 PTH PTH1R PTHLH PTK2 PTMA PTOV1 PTPA PTPMT1 PTPN1 PTPN11 PTPN12 PTPN22 PTPN3 PTPN6 PTPRC PTPRCAP PTPRE PTPRF PTPRJ PTPRU PTS PTTG1IP PTX3 PURA PYCARD PYHIN1 RAB10 RAB7A RAC1 RAC2 RAC3 RACGAP1 RAF1 RAG2 RALA RALBP1 RALGDS RAP1A RAP1B RAPGEF1 RAPGEF3 RAPGEF4 RARA RARB RARG RARRES2 RASGRF1 RASGRP4 RASSF5 RASSF6 RB1 RB1CC1 RBBP8 RBCK1 RBM5 RBM8A RBPJ RC3H1 RCAN1 RCE1 REL RELA RELB RET RETN RETNLB RFFL RGS1 RGS10 RGS2 RHO RHOA RHOB RIGI RIMS2 RIPK1 RIPK2 RIPK3 RLIM RLN2 RNASE1 RNASE2 RNASEH2B RNASEL RND3 RNF126 RNF144B RNF31 RNF34 RNGTT ROCK1 ROCK2 RORA RORC RPL13A RPL22 RPLP0 RPRD1B RPS19 RPS6KA2 RPS6KA4 RPS6KA5 RPS6KB1 RPSA RRAD RRM2B RSL1D1 RSPO3 RUNX1 RUNX2 RUNX3 RXRA RXRB RYK S100A10 S100A11 S100A12 S100A14 S100A4 S100A7 S100A8 S100A9 S100B S1PR1 S1PR2 S1PR3 SAA1 SALL2 SAMSN1 SARM1 SASH1 SAT1 SATB1 SAV1 SCARA3 SCARA5 SCARB1 SCD SCGB1A1 SCGB3A2 SCUBE3 SCX SDC1 SDHA SELE SELL SELP SELPLG SEMA3F SEMA7A SENP1 SENP6 SERPINA1 SERPINB7 SERPIND1 SERPINE1 SERPINE2 SERPINF1 SERTAD1 SF1 SFN SFRP1 SFRP4 SFTPA1 SFTPA2 SFTPD SGMS1 SH2B3 SH2D3C SH3GLB2 SHC1 SHH SIGIRR SIGLEC1 SIGLEC11 SIGLEC7 SIGLEC9 SIM1 SIM2 SIRPA SIRT1 SIRT3 SIRT6 SIX3 SKI SKIL SKP2 SLC13A1 SLC16A3 SLC22A3 SLC25A13 SLC25A4 SLC29A1 SLC2A1 SLC39A14 SLC4A1 SLC52A1 SLC8A1 SLC9A3 SLPI SMAD1 SMAD2 SMAD3 SMAD4 SMAD6 SMAD7 SMARCA1 SMARCA4 SMARCB1 SMARCD3 SMO SMPD1 SMPD2 SMPD3 SMURF2 SMYD5 SNAI1 SNAI2 SNCA SND1 SNW1 SOAT1 SOCS1 SOCS2 SOCS3 SOCS6 SOD1 SOD2 SOS1 SOX11 SOX6 SP1 SP100 SP2 SP3 SP4 SP7 SPARC SPDEF SPHK1 SPHK2 SPI1 SPIB SPINT2 SPOCK1 SPON2 SPP1 SPR SPTAN1 SPTLC2 SQSTM1 SRC SRCAP SRD5A1 SRD5A2 SREBF1 SRF SRPK1 SRPK2 SSRP1 SST ST8SIA1 STAR STAT1 STAT2 STAT3 STAT4 STAT5A STAT5B STAT6 STIM1 STING1 STK11 STK16 STK3 STK4 STK40 STRAP STUB1 STX11 STX2 STXBP1 STXBP2 SUB1 SULT1E1 SUMO2 SUMO3 SUPT16H SUV39H1 SYF2 SYK SYVN1 TAB1 TAB2 TAC1 TAC4 TACR1 TAF1 TAF4 TAF4B TAF6 TAGLN TANK TAOK2 TAP1 TARDBP TAT TBC1D23 TBK1 TBP TBX21 TBX5 TBXT TCF12 TCF20 TCF3 TCF4 TCF7L2 TCP1 TEK TERT TET2 TF TFAP2A TFAP2B TFAP2C TFAP4 TFCP2 TFEC TFF1 TFPI2 TFRC TGFA TGFB1 TGFB1I1 TGFB2 TGFB3 TGFBR1 TGFBR2 TGIF1 TGM2 THBD THBS1 THBS2 THBS4 THRA THRAP3 THRB THY1 TICAM1 TICAM2 TIMP1 TIMP3 TIPE2 TIRAP TLE1 TLN1 TLR1 TLR10 TLR2 TLR3 TLR4 TLR5 TLR6 TLR7 TLR8 TLR9 TMBIM1 TMEM8B TMEM9B TMPRSS4 TMSB4X TNC TNF TNFAIP3 TNFRSF10A TNFRSF10B TNFRSF11A TNFRSF11B TNFRSF12A TNFRSF17 TNFRSF18 TNFRSF1A TNFRSF1B TNFRSF4 TNFRSF6B TNFRSF8 TNFRSF9 TNFSF10 TNFSF11 TNFSF12 TNFSF13B TNFSF14 TNFSF15 TNFSF9 TNK1 TNNI3 TOB1 TONSL TOP3A TOPBP1 TP53 TP53INP1 TP63 TP73 TPH2 TPSD1 TPST1 TRADD TRAF2 TRAF3 TRAF3IP2 TRAF5 TRAF6 TRD TREM1 TREM2 TRG TRIM21 TRIM24 TRIM28 TRIM29 TRNAU1AP TRPA1 TRPV1 TRPV4 TSC1 TSC2 TSC22D1 TSC22D3 TSLP TSPO TSPYL2 TTC5 TUT4 TWIST1 TWIST2 TXN TXN2 TXNDC2 TXNDC5 TXNIP TYK2 TYRO3 TYROBP U2AF2 UBA1 UBD UBE2E1 UBE3A UCHL1 UCN UCP1 UCP2 UGCG UGT8 UIMC1 ULBP1 UNC5B URGCP USF1 USF2 USP18 USP19 USP6 USP7 UTS2R VAMP7 VANGL2 VAV1 VCAM1 VCAN VDR VEGFA VEGFD VENTX VEZF1 VGLL3 VHL VIM VIP VIPR1 VRK2 VSIR VTN WDR13 WDR82 WDTC1 WFDC1 WLS WNT1 WNT16 WNT3 WNT3A WNT5A WT1 WWOX WWP2 WWTR1 XBP1 XDH XIAP XPA XRCC5 YAP1 YBX1 YEATS4 YES1 YWHAE YY1 ZBP1 ZBTB16 ZBTB17 ZBTB20 ZBTB5 ZBTB7B ZBTB7C ZBTB8A ZC3H12A ZC3H14 ZC3HAV1 ZDHHC2 ZFP36 ZFP64 ZFP91 ZFYVE16 ZMPSTE24 ZNF140 ZNF148 ZNF202 ZNF300 ZNF346 ZNF350 ZNF433 ZNF451 ZNF91

Column: 13195_2015_167_MOESM14_ESM.xls-Sheet0-Additional_Table_8_xls
Genes (64): ADAM10 ALKBH5 APLNR APP ARID1A ATN1 ATP2A2 ATXN7 BARX1 BDNF BMP10 CHD4 CHGB CREB1 CREB3L2 DMD DMP1 EDF1 FAS FUBP1 GLI1 GNB3 HDAC4 HLA-A HTT KITLG LIN28B MAPT MECP2 MEOX1 MKNK1 NFE2L2 NTNG2 NTRK2 NUBPL PDCL PEMT PHF21A POU3F2 PSEN1 RAF1 RANBP9 REST RGS11 RGS19 RGS6 RGS7 RGS9 RNF20 SLC18A3 SNAI2 SNCA SPTBN4 STAU1 SV2A SV2B TAS1R3 TCOF1 TFEC TWIST1 UBQLN1 VAMP7 ZNF217 ZNF335

Column: 13195_2015_167_MOESM9_ESM.xlsx-GSE4757_up-Unnamed_1
Genes (58): AEBP1 ALOX5 ANKHD1 ARHGAP45 BGN C1QB C3 COX6A1 CP CRIP1 CSF1R CSPG4 CSRP2 CXCL14 EDN1 EFS EXOSC7 FOXC1 GPR161 HBE1 HEY2 HIPK2 HMG20B ICAM2 ID4 IFI27 IGFBP7 LDB3 LGALS1 LMOD1 MAFB MAP3K20 MECOM METRN MOBP MUSTN1 MYH11 MYL9 NKAIN4 NPY PHLDA2 PSMB10 RAB13 RBPMS RPL18A S100A6 SELENOM SH3TC1 STON2 TAGLN TCIRG1 TGFB1I1 TMEM106A TMEM119 TOX2 TYROBP VWF ZBTB20

Column: 13195_2015_167_MOESM9_ESM.xlsx-GSE4757_up-Unnamed_3
Genes (55): AEBP1 ALOX5 ANKHD1 ARHGAP45 BGN C1QB C3 COX6A1 CP CRIP1 CSF1R CSPG4 CSRP2 CXCL14 EDN1 EFS EXOSC7 FOXC1 GPR161 HBE1 HEY2 HIPK2 HMG20B ICAM2 ID4 IFI27 IGFBP7 LDB3 LGALS1 LMOD1 MAFB MAP3K20 METRN MOBP MUSTN1 MYH11 MYL9 NPY PHLDA2 PSMB10 RAB13 RBPMS RPL18A S100A6 SELENOM SH3TC1 STON2 TAGLN TCIRG1 TGFB1I1 TMEM106A TMEM119 TYROBP VWF ZBTB20

Column: 13195_2015_167_MOESM9_ESM.xlsx-GSE1297_up-Unnamed_1
Genes (325): ABCA1 ABL1 ACACB ACSBG2 ADAMTS5 ADAP2 ADARB2 AEBP1 AFF1 AGO2 ALDH5A1 AMPD3 ANGPT1 ANKZF1 ANP32B APLNR APOE ARAP2 ARHGAP1 ARHGAP45 ARHGEF40 ATG14 ATP10B ATP7A BARD1 BGN BIN1 BRD3 C4A CALD1 CCDC40 CD22 CD44 CDC42EP4 CDK13 CDK19 CDKN2C CFLAR CHD2 CLCNKA CLXN CNOT2 COL1A1 COL6A2 COLEC12 CPB1 CSNK1E CTCF CTDSP1 CTLA4 CUX1 CYP27A1 DALRD3 DDR1 DDX6 DHODH DIP2A DLEC1 DPF3 ECE1 EEF1D EFS EHD1 ELF5 ELL2 ELN ELOA ELOVL5 EMC3 ENTREP1 EVC EXPH5 F5 FAM3A FAM50A FAM53B FBXW12 FBXW4 FGFR3 FLNC FNBP1 FOXO1 FYCO1 GADD45G GAK GALNT6 GBP2 GFAP GGCX GMPR GNA12 GNA13 GOLGA4 GRK6 GSTA3 GSTM5 GTF2H3 HAPLN2 HAUS7 HEMK1 HIF3A HIPK2 HMG20B HOMER3 HOXC8 HS1BP3 HSD17B3 IER2 IGF2 IL10RA IL1R1 IL24 INPP5D INSR IRAK1 IRF7 ISG20 ITGAX ITGB4 ITGB5 ITGBL1 ITPKB JADE1 KANK1 KCNA5 KCND1 KCNMB4 KCNN3 KIF13B KIR3DL1 KLC1 KLF9 KLHL27 LAMP1 LAMP3 LAS1L LBP LCAT LDLRAP1 LEPR LMOD1 LRP10 LRRC1 LTF MAN1C1 MAP2K3 MAP3K11 MAPKAPK2 MAS1 MASP1 MECOM METRN MID1 MITF MOB3B MPST MRPL52 MRPS12 MS4A1 MSR1 MUTYH MXRA8 MYO9B MZT2B NANOG NDE1 NECAP2 NFASC NFATC2IP NFATC4 NFKBIA NINL NMB NME3 NNMT NOP53 NOTCH1 NR5A1 NSD3 NTNG1 NUCKS1 NUP88 OAS2 OASL OFD1 OGFRL1 OPHN1 ORAI3 OTC PAQR4 PAX6 PBXIP1 PGLS PHLDA3 PIAS4 PIDD1 PIP4K2A PITPNC1 PLCE1 PLEKHG3 PLXNA3 PLXNB2 POLQ POLR1B POU2F1 PPP2R1B PRKAR2A PRKX PRR11 PRRC2C PSD4 PTH1R PTMA PTPRF PTTG1IP PXDC1 RAB13 RALGDS RARRES2 RASL12 RBBP6 RBPJ RER1 RFC1 RFX4 RHOBTB3 RIN3 RIOK3 RND2 RNF125 ROBO3 RPS21 RTP4 RYBP SAMD4A SAP25 SCARB2 SCGB1D2 SCGN SEC14L2 SEMA3B SEMA4C SEPHS1 SERPINA5 SERPING1 SERPINI2 SF3A2 SFSWAP SGCD SH3TC1 SH3TC2 SLC12A7 SLC14A1 SLC16A1 SLC19A1 SLC25A16 SLC38A10 SLC38A12 SLC44A1 SLC47A1 SLC4A2 SLC6A8 SLC7A5 SNED1 SNX6 SOX10 SOX2 SOX9 SPAG6 SPARC SPART SPSB3 SREBF1 SSH3 SSPN STON1 SUN2 TACC1 TAF11 TAOK1 TBC1D2B TBL1X TFEB TGFB1I1 TGFBI TGFBR3 TGIF1 TIMELESS TJAP1 TMEM144 TMEM63A TMPRSS5 TMT1A TNFRSF1A TNIP2 TNPO1 TNS1 TOB2 TRAK1 TRIB3 TRIM14 TRIM31 TSPAN6 TSPAN8 TST TTN TUBGCP2 TULP3 UBA7 USH1C USP33 VAT1 VEZF1 VRK2 WNT2B WWC1 WWOX YJU2B ZBTB20 ZBTB5 ZC3H7B ZCCHC24 ZFP36L2 ZHX2 ZHX3
